Paper: PMC10108474
Source: Rummagene, which extracts columns of genes from supplementary tables. Genes are given as human symbols even where the study used another organism, and not in the table's order.

Column: 13020_2023_Article_745.nxml--Target
Caption: genes were also targeted by ASIV. After biotransformation, the ASIV-associated ICH targets increased by **2**  The associations of the core genes to ICH and the herbal productsSwissa target predictionAKT3ALKCDC42CDK6CREBBPCSF1RHGFHRASPIK3R1PTK2RETSTAT1TNF
Genes (13): AKT3, ALK, CDC42, CDK6, CREBBP, CSF1R, HGF, HRAS, PIK3R1, PTK2, RET, STAT1, TNF
